Source: Rummagene, which extracts columns of genes from supplementary tables. Genes are given as human symbols even where the study used another organism, and not in the table's order.

Genes (13): IL6 IL1B SMN1 MUC1 FAS TNF NPPB MUC2 NPPA CCL2 SCD PPARA TJP1
Column: Data_Sheet_1.docx-1-Name
Caption: soy protein isolate and whey protein concentrate. Detailed nutrition facts label is shown in **Supplementary Table 1**  Click here for additional data file

Paper: PMC9363113
